Paper: PMC6223075
Gene lists read by software from the paper's tables and supplementary files (Rummagene). Names were converted to human gene symbols, whatever the organism studied; row order is not kept.

Column: 13024_2018_Article_292.nxml--Protein_Descriptions
Caption: of most informative differentially expressed plasma protein candidates when comparing ALS-Fast versus ALS-Slow (Table **2**)  Regulated proteins in fast compared to slow progressing ALS patients in the early disease stageIntegrin beta-3SDPRNCAM1C4BPATUBBRPL38GANABAPOEDLSTVDAC2APODBASP1CPN1ITIH3MASP1KRT9TGFBIANXA2Hemoglobin subunit alphaCFIFCN3CPB2CLEC3BRPL12LMNB1GOT2HBDSH3BGRL3
Genes (26): ANXA2, APOD, APOE, BASP1, C4BPA, CAVIN2, CFI, CLEC3B, CPB2, CPN1, DLST, FCN3, GANAB, GOT2, HBD, ITIH3, KRT9, LMNB1, MASP1, NCAM1, RPL12, RPL38, SH3BGRL3, TGFBI, TUBB, VDAC2

Column: 13024_2018_292_MOESM3_ESM.csv--GeneNames
Caption: in this published article and its supplementary information files as Additional files 1, 2, **3**  contains all the raw data generated in the human analysis. (CSV 495 kb)
Genes (476): A1BG, A2M, ACOT13, ACTB, ACTN1, ACTN4, ACTR2, ACTR3, ADK, AFM, AGT, AHNAK, AHSG, AK2, ALB, ALDOA, ALYREF, AMBP, ANPEP, ANXA1, ANXA2, ANXA5, ANXA6, APCS, APOA1, APOA2, APOA4, APOB, APOC1, APOC3, APOD, APOE, APOH, APOL1, ARCN1, ARHGAP45, ARHGDIA, ARHGDIB, ARPC1B, ARPC4, ARPC5, ATP1A3, ATP5F1A, ATP5F1B, ATP5MC1, ATP5ME, ATP5PO, ATP6V1A, ATRN, AZGP1, B2M, BASP1, BIN2, BLVRB, BOLA2, BTF3, BUB3, C11orf58, C1R, C1S, C2, C3, C4B, C4BPA, C5, C6, C7, C8A, C8B, C8G, C9, CA1, CA2, CALD1, CALM1, CALR, CAP1, CAPZA1, CAT, CAVIN2, CBR1, CBX3, CCT2, CCT5, CCT6A, CCT7, CCT8, CD44, CD5L, CD9, CDC42, CFH, CFHR1, CFI, CFL1, CFP, CKMT1A, CLEC3B, CLIC1, CLTA, CLU, CNDP1, CNDP2, COL1A2, COL6A3, CORO1A, COTL1, COX5A, CP, CPB2, CPN1, CRABP2, CRP, CRTAC1, CS, CSDE1, CSNK2A1, CSRP1, CST3, CSTB, CTSD, CTSZ, CTTN, CYCS, DBNL, DCD, DDX17, DEFA1, DHTKD1, DIAPH1, DLST, DPYSL2, DSTN, ECH1, ECM1, EEF1A1, EEF1D, EEF2, EFEMP1, EIF4A1, EIF4B, EIF5A, ENO1, ENO3, ERP29, EZR, F10, F13A1, F13B, F2, F5, F9, FABP5, FBL, FBLN1, FCGR3A, FCN1, FCN3, FERMT3, FETUB, FGA, FGB, FGG, FLNA, FN1, FSCN1, G6PD, GANAB, GAPDH, GC, GDI1, GFAP, GGH, GLUD1, GNB1, GNB3, GNG2, GOT2, GP1BA, GPI, GPLD1, GSN, GSTO1, GSTP1, H1-2, H1-3, H1-5, H2AC12, H2AZ1, H4C1, HBA1, HBB, HBD, HINT1, HINT2, HMGN1, HMGN4, HNRNPA0, HNRNPA1, HNRNPA2B1, HNRNPD, HNRNPK, HNRNPL, HNRNPUL2, HP, HPX, HRG, HSP90AA1, HSP90AB1, HSP90B1, HSPA5, HSPA8, HSPA9, HSPB1, HSPD1, HSPE1, HTRA2, HYOU1, ICAM2, IGF2, IGFALS, IGLL5, IL1RAP, IQGAP1, ITGA2B, ITGB1, ITGB3, ITIH1, ITIH2, ITIH3, ITIH4, JCHAIN, KLKB1, KNG1, KPNB1, KRT1, KRT10, KRT2, KRT81, KRT82, KRT9, LASP1, LCAT, LCP1, LDHA, LDHB, LGALS1, LGALS3, LGALS3BP, LGALSL, LMNA, LMNB1, LMNB2, LPA, LRG1, LRRC59, LSP1, LTBP1, LUM, LYZ, MACROH2A1, MAN1A1, MAP4, MASP1, MBP, MDH1, MDH2, MDN1, MIF, MSN, MST1, MYH9, MYL12A, MYL6, NANS, NAP1L4, NCAM1, NDUFA2, NDUFS6, NEDD8, NME2, NONO, NPEPPS, NPM1, NUCKS1, NUCLEOLIN, ORM1, ORM2, P4HB, PAICS, PARK7, PCBP1, PCNA, PCOLCE, PCYOX1, PDGFA, PDIA3, PDIA4, PDIA6, PDLIM1, PDLIM5, PEBP1, PEPD, PF4, PFN1, PGAM1, PGD, PGK1, PGLS, PGLYRP2, PHB1, PHB2, PIP4K2A, PKM, PLEC, PLEK, PLG, PLP2, PLS3, PLXDC2, PON1, PPA1, PPBP, PPIA, PPIB, PPIF, PPM1F, PPP2R1A, PRDX1, PRDX2, PRDX5, PRDX6, PRF1, PRKACB, PRKCSH, PROS1, PRPF19, PRSS1, PSAP, PSMA1, PSMA2, PSMA3, PSMA6, PSMD2, PSME2, PTMA, PTMS, PTPN18, PTPRQ, PYGB, PZP, RAB11A, RAB7A, RACK1, RAN, RAP1B, RBMX, RBP4, RPA3, RPL10A, RPL11, RPL12, RPL13, RPL23, RPL23A, RPL24, RPL27, RPL28, RPL29, RPL30, RPL38, RPL7A, RPLP2, RPS11, RPS12, RPS17, RPS19, RPS2, RPS20, RPS23, RPS27A, RPS3A, RPS4X, RPS7, RPS8, RUVBL2, S100A10, S100A4, S100A6, S100A8, S100A9, SAA2-SAA4, SCRN1, SDHA, SELENOP, SERBP1, SERPINA1, SERPINA3, SERPINA4, SERPINA6, SERPINA7, SERPINB1, SERPINC1, SERPINF1, SERPINF2, SERPING1, SFPQ, SH3BGRL3, SLC25A5, SLC25A6, SLC3A2, SNCA, SNRPN, SNU13, SOD1, SOD2, SOD3, SPARC, SPP2, SRSF1, SRSF10, SRSF2, SRSF3, SRSF7, STMN1, STOM, TAGLN, TAGLN2, TALDO1, TCP1, TES, TF, TFRC, TGFBI, THBS1, TKT, TLN1, TMOD3, TMX1, TNXB, TPI1, TPM3, TPM4, TPP1, TRIM28, TTR, TUBA1A, TUBB, TUBB3, TUBB4B, TWF2, TXN, TXNDC5, TXNRD1, TYMP, UBA1, UBQLN1, VARS1, VASP, VCL, VCP, VDAC1, VDAC2, VDAC3, VIM, VTN, VWF, WARS1, WDR1, XRCC5, XRCC6, YWHAB, YWHAE, YWHAG, YWHAZ, ZYX
